Paper: PMC6925913
Gene lists read by software from the paper's tables and supplementary files (Rummagene). Names were converted to human gene symbols, whatever the organism studied; row order is not kept.

Column: JIR2019-1297131.nxml--Gene
Caption: six months of INH treatment in all individuals relative to t0 (Figure 4 and **Table 3**)  qPCR analysis of differentially expressed genes in PBMC from TST-positive individuals after 1 and 6 months of INH therapyt6 vs. t0USP18IL2RAIFI44LIFIT1CXCL-11CCL4IFI44IFNARSAD2CXCL-10
Genes (7): CCL4, IFI44, IFI44L, IFIT1, IL2RA, RSAD2, USP18
